Source: Rummagene, which extracts columns of genes from supplementary tables. Genes are given as human symbols even where the study used another organism, and not in the table's order.

Genes (1388): SON LUZP1 EIF2S3 NAB1 LYPD4 GPR171 IGHMBP2 MTMR1 INSIG1 DOP1A NUP43 TMEM127 SPOCD1 VRK2 HSPA1A CUL3 SLC39A9 SULT1A4 SMOC1 KMT2E TACC1 SCFD1 MMS19 SUCLG2 SAT1 STAG1 LRRC51 G3BP2 RSRC2 TTC17 AGPS POPDC2 CHORDC1 NR3C1 CS CWC15 RSRP1 CUL5 FAM131A TBCC ST3GAL6 RNF19A ACOT9 PRP4K RBM42 A2M SDCBP GLIPR1 EVI2A IVNS1ABP MYO5A MALSU1 ZNF557 RINT1 CWF19L2 ZRANB1 MMGT1 PTBP3 FILIP1 ODR4 JMY HERC1 TNFRSF9 GOLGB1 PLEKHB2 MICU1 MAST4 EMD ARFGEF1 ARHGEF6 DMXL1 NOVA2 SRSF10 EREG CADPS B3GALNT2 TNKS2 TIA1 LRRFIP1 CD55 SEL1L FECH IDI1 INTS4 PPRC1 CPNE3 RABGAP1L ATXN1 YME1L1 NFE2L2 GNAQ PPP6R3 RAB30 OCIAD1 SCAF11 HS3ST1 SDAD1 DMWD PPM1A CREBRF MYLK4 WWP2 MFSD6 UBXN4 SMNDC1 HELB MOG NDUFA5 ADAR ANKHD1-EIF4EBP3 LRPAP1 MBNL1 SEPTIN2 PAX5 ZNF26 DNMT3A GALNT15 TJAP1 SLC7A5 PPP4R2 SEPTIN7 KCNH6 WWC1 HSPH1 IL21R CHD3 SKP2 PABPC1 RASGEF1B TMEM109 PPP1R8 DDX19A CD300LG MTRR RHOXF2 DSEL ERCC6 LSM8 DICER1 PCDH9 ZNG1A FOS KPNA5 BUD23 ZNF507 HNF4A PIGN KDM3A FGF23 USP24 C1D CDC37L1 CCHCR1 FKBP5 AP5Z1 RAB11A ILRUN TP53RK CAMLG PRPF18 GLS MTO1 MPC1 ZNF500 SLC38A1 DNASE2 SLC2A3 ZNF397 ARF3 MDM4 HSPA1B TRUB2 PCMTD1 EVI2B PELI1 MYO10 LRIG1 PCDHGA6 USP34 ZNF264 DCTN4 TGS1 CTC1 MYO6 BARD1 PPIF SMCHD1 SIK3 REG1A USP9X BTAF1 MORF4L1 BRAF JAZF1 PLXNB3 RBM18 RFWD3 DCP1A CRY1 RNF20 USP16 RPF2 CLDN4 GPX2 NAMPT RESF1 SRPK2 NR6A1 RNF152 PPP2R5E CERKL SCAF8 SPTBN1 CCL16 LRCH1 ZNF525 PPIL4 PHF8 PPP1R3B FANCD2 BACH1 BAIAP2L1 FANCL GTF2A2 KDM6A FGFR1OP2 CDC20B ZC3H15 ACIN1 RYBP KAT7 KLHL20 RIPOR3 DOCK10 SULT1A3 PHF21A SP3 BTD ASCC1 CCAR1 AGRN PIAS2 PCSK6 TET2 COMMD3 GBP4 LRBA DCXR NCOA1 LINS1 TAP1 MLF1 ZNF80 SENP6 PRKDC PSMA3 NCALD TCF3 SLX4IP SH2D6 CEP120 PSMD7 ZNF207 BCL11B PRDM1 ACVR2A MYCBP2 COL5A1 RIPPLY3 PSMC6 POLR1F ZCRB1 BCL6 GABPA COG5 B3GNT7 MLLT3 TSEN15 FAM162A UXS1 NAP1L1 POLR2A HSP90B1 RASA3 XPA FBXL18 CNOT6L IKZF3 NSMCE3 LRRC8C LRRC37B TPH1 ZNF335 COIL SHOX UBLCP1 DENND5B CDKN2D TCF12 PACSIN2 H2BC8 ADD3 ZNF281 ZMYND8 RGPD1 GPHRB RPH3A ARID4A FSD2 NASP LRRC37A2 PLGLB1 PSMG2 ANXA1 ITPR2 HS2ST1 NMT1 CBLB CGGBP1 ZNF708 SMN2 ATP1A4 RHBDD2 UHMK1 PTP4A1 PCNX1 KPNA4 GOLGA8A MRE11 GPATCH4 PSME4 WIPF1 TARDBP AGFG1 BIRC3 ZNF292 IPCEF1 GNL2 FAM107A TMEM233 PITX1 NPIPB5 RAD21 ANKRD44 TAF13 PLGLB2 DOCK11 MT-ND3 RHOXF2B ZFAND2A UCHL5 ATMIN CD83 SMARCA5 EXOC8 AP1G2 SLC5A12 ANKRD36B TM9SF4 RBMX MORC3 GNA13 CORIN CISD2 JADE1 TBC1D4 DDX20 FAS DDX23 TCTN2 PNISR LRRC1 KIF20B ADD2 BID MNS1 EIF2B5 TMEM167B TXNDC11 ANKHD1 RTRAF SMIM10L1 KAT2B EIF3J TMEM140 TNIK H3C6 IQGAP3 IL1RAPL1 KRT18 TOR1AIP1 USP36 LRPPRC ARMCX3 DLD SPTAN1 LILRA5 DYRK1A PDE6B TUG1 STAM NEGR1 IQGAP2 LNPEP AASDHPPT MAN2B1 CSMD1 IRF9 SCYL3 CLDN11 TMC4 MXI1 KIF5A KSR2 SATB1 SLBP CDH15 HSPA14 FYN GARS1 SART3 TNS1 CKAP2 FRYL PIF1 MKRN1 PRPF40A TRAK2 OTUD7B ADAM12 MPIG6B AFTPH SAMSN1 NAA16 NPC1 EEIG2 JOSD1 MITF POMK NARS1 PRRT2 MAP4 EIF2A DST ZNF441 EFR3A FBXO33 MALT1 FBXO28 DNAJB14 IGSF9 EIF4A3 KLHL34 NSMCE2 MROH7 ZNF652 OTULIN SLC25A41 ZNF148 HACD3 NFU1 PCCB PIGS CASK GPATCH2 VWA8 GTF2H5 NOTCH4 HYCC1 CACNA1D GPSM3 PDCL UBE2E1 PBX4 ITGB1 RANBP2 PLAUR MORC2 MAPK1IP1L RC3H1 SLC7A1 PFDN4 GADD45A THRB EIF2S2 TRAF1 CHN1 OPTN EEA1 COPS3 CCDC117 SPAG7 RABL6 CHD2 ITGA4 SESN3 MT-ND4 GLO1 STK17B NFATC3 CREM MARK3 BAZ1A SMG1 KIAA0513 CHCHD3 HEATR5B CDK6 ARAP2 ENPP1 PRRT3 TGFBR2 KLF12 MTMR6 THYN1 NIPAL3 ARSF COX20 ERLIN2 ETS1 TMEM39A IRAG2 STX7 PPP1CB HBP1 ARCN1 CLDND1 ZNF280B HBA2 HSP90AA1 TASOR2 NCK1 CLMB GK CXCR6 FAR1 FAM124A MRPL3 KCTD10 TRIO ACER3 OPRK1 ATP6V1A MRPS25 DLX6 DHX33 APOL6 ANKMY1 TYMP ZNF230 IFNGR1 LRRC4C SLC24A2 ZNF426 SLC25A48 PPM1N NUMB EIF4G3 CCDC59 METTL5 CEMIP2 C11orf24 SESN1 ZFP91 PDE4A TTN AGPAT4 SMAP2 RPN1 GNG2 OFD1 CYLD PHACTR2 WDR26 PRELID3B ZNF267 CENPC CPNE8 ICOS DELE1 ZBTB35 ARID2 RORA ZNF546 SDF2 EFTUD2 CDC50A PTPN4 UPF3B APOB ENOX2 MAP4K4 ITSN2 USP47 ISCA1 MAPK6 JPT1 STIM2 NIPBL CRELD1 SLC25A36 LUC7L3 PAIP2 PANK2 TGIF1 CMC2 PPP1R15B MEMO1 CACNA1A RAD23B CEP350 CYRIB KIF3B ESD ITGB4 PPP3CC MACC1 NANS ZBTB8A TADA2A CCR7 GOLGA6L1 IGDCC3 TNNT1 INSIG2 ADAM17 PPP1R2 TMX3 PLA2G4C EIF5B ZFC3H1 COX16 TEKT2 HDHD3 PAN3 CNTRL NOG ZC3H12D DNAI4 IMMT NPAT RDH11 SMC4 METRNL MYOZ3 SELENOP EXOC4 ZBTB8B ZNF382 P3H3 PRRC2C CNR2 TTC28 H2AZ2 PAQR8 NWD1 PGBD5 MRPL1 TNRC6A VCF2 TRIM33 CCDC25 TIGIT NHEJ1 TOP1 BIRC2 GNL3 ZNF333 CHD6 ZNF69 PDLIM5 DTHD1 PBDC1 SLC44A1 ANKRD1 MTFMT PER1 SLC2A14 MAP1LC3B ADAT2 SLC5A3 SVIP TENT4B N4BP2L2 ZBTB21 HABP4 TNPO3 TMEM128 STK4 ZNF800 LCMT2 NOP58 PLRG1 HSPA4 SAFB APBB2 TAB2 TMEM87B PHTF2 CDHR4 ZEB1 SUB1 DDX46 KLHL24 CERCAM SYNE2 SAMD9 SELENOK RC3H2 MYO3B ABCC1 EIF1AX QSOX2 PAXBP1 APOC3 MRNIP HIVEP1 SGPP1 DNAJC1 RABEPK HECA DNAAF10 POLR2H NIN THOC1 PYHIN1 LYSMD3 FCAR NTAN1 ABCA7 TSN HSPA9 PHF20L1 MSI2 NCOR1 MLANA GPCPD1 IL4R ZNF471 EPS15 FOXN3 TADA3 ELOA GPR107 SC5D NBN DEFB118 MYOG UBE2F CEP164 ANAPC13 STT3B SLC43A2 MYO1C NDUFV3 LRTM1 PEX5L PSMB6 ATOSA MPHOSPH8 MUC20 GPRC5A HSD17B7 APOA4 WIPF3 IFIT3 DTX3 ABCF1 IFT80 CCR6 RICTOR PRR14L RAB18 RUFY2 FNBP1 FRA10AC1 KIAA0930 MON2 LSAMP APOD COLGALT1 DNASE1 ELOC EBAG9 ATP13A3 KSR1 BLOC1S2 ACVR2B UGP2 GOLGA8B MRPL47 PHF14 OCLN OLFM4 TBR1 SNRPD3 CSGALNACT2 ANXA3 ZNF660 STAMBP DCD DDX1 PRKACB ADK SHH EHMT2 CCDC170 ZMYM2 MEIS2 FOXO1 SF3B1 CAMK4 LSM14A TACC3 YTHDF3 PAF1 IL2RA TMTC3 MANF LAYN HMGCS1 ZBTB44 ZBTB10 P2RY8 PAWR PTGES3 TUT7 EIF2B4 TBC1D23 FRMD4B TLE4 SP140 CASP8 HAS2 RNMT KANSL2 PLPP1 CCDC92 BECN1 RAB8B TMPO CACYBP SLC4A7 MARCHF7 NAALADL2 USP38 ZFAND5 SNRNP70 RBBP7 RFC1 SMC6 APLF CEP290 OLFML2A RNF103 IRGQ SACM1L STAT4 TAP2 AK7 PRDM2 ACTR10 TRA2A NKRF EBLN2 UBAP2 MIA3 GNA12 RMC1 TBC1D25 UBA3 MRPS15 NKAPD1 SPG7 MYNN ECPAS TXNDC12 FBXW7 EHMT1 CXADR KRABD2 KIF23 EXD1 BBX NTNG1 SYT14 MIX23 ZNF605 FOXO3 TMF1 SERINC1 ERBIN FHAD1 TP53INP2 RHOBTB3 BCL2L11 UQCC3 P2RY10 LTBR SOAT1 NAA50 CRPPA PRIM2 WWOX ZNF347 DDX50 THUMPD1 PFKFB3 CAPN15 ABHD18 ADIPOQ SPATA13 FYB1 AP3M1 STK26 GPBP1 GOPC ZFHX3 SH2D1A MMAB ARL6IP1 BTLA ALDOB BBIP1 TSPYL2 GOLGA4 NCAPD2 LMO3 VPS54 MT-ND4L PAK2 ARB2A PTPRC TASL TOP2B TRIAP1 PRPF38B INKA2 RIPK1 GABARAPL1 OSBPL8 PPP3CA BRAP POMT1 EDEM1 YTHDC2 DNAJB2 OGA RPS6KA6 YY1 XRRA1 MRPL57 DUSP16 CTSS PRR3 GALNT1 IQGAP1 OSBPL10 PTCD3 PPP4R3A DMTF1 HIPK1 RIC3 YAF2 IRF2BPL MT-ATP8 DPH3 TBPL1 DAXX PABIR1 BTG3 PIGG NCOA3 NCOA2 MAP3K1 GSK3B PPIL6 JUND INPP4B CELF1 APOA1 CLEC2B ELF1 DNAH3 HIF3A FILIP1L ASCC3 PLCB2 NRIP1 VPS37A RIC8B RBMS1 SBDS MICU2 RND1 TIAM1 SH3GLB1 USP48 CRBN RASGRP1 MXD1 RALGAPA1 ING3 EMX2 FKBP3 KCNN3 SRSF11 PHIP C2orf68 LCOR SEC11C CYTIP NR1D2 XPO7 IL17A PIK3R1 MIER1 VLDLR ZFP2 ADAM19 SLITRK5 BTBD10 GGNBP2 ADSS2 SQSTM1 ABCF3 ZBTB46 LANCL1 GPHRA PNKP RPRD2 SCN3A NUDT4 MED24 SLC38A7 SNX9 STRN3 VDAC2 IWS1 MYO15A IFI16 MIDEAS RNF19B CYP27C1 CLEC2D BHLHE40 IKZF2 ZNF320 TNRC18 DUSP4 ERAP2 TMEM263 ASXL2 WDFY1 SOCS2 SLC35E1 PDCL3 SPICE1 GFOD1 SUPT5H BMP3 DDX21 HERC4 ARID1B CSNK2A2 PRELID3A SYF2 TRAF4 GPATCH8 EZR SECISBP2L RAPGEF6 CCDC186 RAB5A RNF149 AIMP2 UBR2 NPAS3 DNAJC17 MRPL22 ITPR1 ZBTB38 ZDHHC20 DENR STAU1 DAP3 GPM6A RWDD4 STARD10 DUOX2 SPAG4 ALG13 TRNAU1AP CDH12 MAPK1 DNAJB1 BCL11A STAG2 KRR1 PLPBP CD38 AHNAK SLC67A1 IRS2 MISP WNK1 RIF1 HSPE1 PHACTR1 TJP1 SLC61A1 COL19A1 CALD1 ZNF683 KMT2C ZNF331 EML4 SRD5A3 STXBP5 ZNF221 MTRFR BCL2A1 DYNC1I2 CAST PUM1 ZRANB2 APBA3 KLHL2 EPHA10 PSPC1 CTNNB1 ANKRD11 KAT6B PHGR1 CCNT1 VAV3 RGS16 MAP3K4 TCERG1 TRMO ANKRD36C RNF169 BCLAF1 AOC1 SSPN PLOD1 SPCS1 PCMT1 SIGLEC14 HSPA13 NR1I3 GPRIN3 PDCD4 AZI2 RAB3GAP1 MIXL1 SPINK1 ZNF655 TCP11L2 CEP128 PPIG ZNF644 ATIC HUNK ZHX2 FAM114A2 GRAMD1B TAX1BP1 SETD2 GRIN2B SUCO RNASEH2B RBM12B COLEC12 HERPUD2 ANKRD36 ITPRIP MT-ND5 UCK2 RNF114 CDC42EP3 ZRSR2 AHR AZIN1 MEIS1 CRTC2 ICAM2 GVQW3 PATL2 GABPB1 TTC8 USP12 THAP2 CDK17 VAMP4 PPP2R2D RALBP1 TXLNG CLIC1 BNIP3L PRAP1 SEC62 UBE2B HOMER2 FAM133B AMD1 CEP41 SULT1A1 CHMP2B RPL22L1 MRPS23 SKIC3 TXN2 GPM6B EPC1 OTULINL AKAP10 RNF122 ATP2B1 CEBPZ MTA2 RBM26 MAP3K2 BTN2A2 MTTP TM9SF3 FASTKD2 BICDL1 RAB27A CASD1 FBXW2 PRMT2 ZNF638 CSE1L ADAM8 TEAD3 HECTD1 FMNL3 WDR89 SIM2 SLK SERPINB9 LAMP2 AXL H2AC11 MED4 SMC3 EIF4B ACAT1 SENP5 PKNOX2 TENM4 ARHGAP32 ZC3HAV1 TMEM94 HEG1 POFUT2 PIGR RHOT1 IL10 GIPC2 MKLN1 CDH18 OSBPL9 LPAR4 CCDC28A SEC14L1 TSG101 FBXO17 ANPEP TOMM34 KIF5B PCNP BDH1 VPS26A MON1A NRXN3 SEC24A TANK STRN NSD3 TEDDM1 TRIP12 SMYD2 HCFC1 SLTM TBL1XR1 PWP1 CUL2 RSBN1 ARID5B FGF22 PDE4D CEBPG C12orf76 PDAP1 CYP3A4 STARD7 PIP4K2A EIF2AK3 POLR3E HMGA2 SCAMP1 PPP2CB TPGS2 RAB12 ZBTB1 DGCR2 BCDIN3D PLIN2 SERINC3 PIK3IP1 KIDINS220 TOPORS ASH1L IL10RA SIRT7 USP15 RSL1D1 LRFN3 NUMBL ELF3 TSPYL4 RBBP8 PPP4R3B CNN2 SOX11 N4BP2L1 KCNJ2 SESN2 NKX3-1 SF3A1 TAF1D AHCTF1 LRMDA EMP2 MARCHF6 ARID4B TMEM239 ITPKB U2SURP KDM7A PYGL DDX19B SRRM2 HSPD1 PARP14 NR4A3 AFF1 C1orf52 TMCO1 SRGAP2C SLC35D2 SHLD2 WAC STC1 NUP153 ICE1 STON1 ALDH6A1 IMPACT MRPS18C NDUFS8 RGPD2 CHRNA7 ARHGAP17 KLF15 TMEM165 ANKRD12 RNF166 INCA1 PAQR7 MPST SALL4 GK5 WDR48 FABP6 FCHSD2 GRIN2A DNAJB9 STMP1 LY6G5B AAK1 SLC31A2 ATP5F1C RABGGTA EI24 SIAH2
Column: uxad095_suppl_supplementary_table_s1.xlsx-Tregs-Differential_gene_expression_comparing_lamina_propria_to_intraepithelial_Tregs_sorted_on_p-adjusted_value
Caption: Trm cells, although none of these genes have clear effector, regulatory, nor cytotoxic, functions (**Supplementary Table S1**)  Click here for additional data file

Genes (1363): SEL1L DCD TIAM1 MIX23 PFKFB3 UBAP2 CWF19L2 SLC38A7 U2SURP ACIN1 ZRANB1 KCTD10 ZNF230 UQCC3 PDCL3 ATIC GNAQ TRIAP1 CLMB ESD STAT4 CLDND1 TTC17 CD300LG AGRN GVQW3 CEBPG OTUD7B DEFB118 LSM8 RAB27A AP5Z1 HUNK MLANA IRS2 PHGR1 CORIN PLCB2 RBBP7 CLEC2D PIGN SOCS2 GPCPD1 SRSF10 ADK FBXO28 N4BP2L2 ERLIN2 SLC44A1 ZNF800 SERPINB9 DDX1 ZNF708 ENPP1 TAB2 ABHD18 FRMD4B TMEM128 NIPAL3 SERINC3 LTBR SNRNP70 COG5 TRMO ADD2 MTMR1 HAS2 NOG RHOBTB3 STK26 CEP290 FASTKD2 HEATR5B VRK2 TCERG1 SPTAN1 SLC25A36 ZMYM2 RAB3GAP1 CELF1 PFDN4 UXS1 POLR1F ELF1 SLC35D2 PCMT1 CCDC92 MAP4K4 KSR2 ARHGAP32 TMEM87B RPN1 EIF2A ANXA1 ACAT1 LRFN3 MAST4 ZNF644 HIF3A SEC11C AGFG1 SEC14L1 MAP1LC3B ARL6IP1 RBMS1 FAM114A2 CDH15 MYOZ3 NIN HSPH1 CLDN4 RSRP1 EEA1 TJAP1 TBR1 CRY1 ELOA DOCK11 MKLN1 PPP2CB STARD10 MORF4L1 ZEB1 AK7 ARFGEF1 ACOT9 PLA2G4C DNAJB1 MYCBP2 ACVR2B FANCL TRIO CDK17 PDE4A MLLT3 AZIN1 UBR2 INTS4 LINS1 PLAUR TRIP12 HEG1 SHLD2 FCAR EIF1AX UBA3 HSPD1 OPTN SH3GLB1 ST3GAL6 ZFP91 PHTF2 N4BP2L1 VDAC2 RNF114 HSD17B7 DDX19B SNX9 MTRR STK4 ANKMY1 AHR PPP3CC ZNF80 UBE2E1 ZNG1C THOC1 SDAD1 ARHGEF6 CTC1 IFIT3 FANCD2 PDE6B PHF14 RPS6KA6 CTSS YTHDF3 STRN3 RPRD2 ZCRB1 ZBTB8A NR4A3 SLC2A3 TNKS2 GK SKIC3 PPP6R3 ANKRD36 MRPL47 EMP2 KLF15 CRELD1 MROH7 SRPK2 PYHIN1 ATP6V1A TASL BCL2L11 PPIG PRIM2 MICU1 TIGIT PPP1R8 BARD1 PPP1R15B CCNT1 ADAM12 METTL5 CMC2 RORA PRDM1 OSBPL10 ZNF148 RPH3A EIF2B5 OCLN PAWR DDX46 GK5 USP47 P3H3 ANXA3 ACTR10 VCF2 NDUFA5 SKP2 MRPL1 TMX3 AGPAT4 RHOT1 SCAF11 ZFP2 SULT1A4 SPG7 PATL2 ADAM19 COIL ATMIN RTRAF DENR G3BP2 TRIM33 PIAS2 RICTOR TCP11L2 TET2 ANKRD11 CACNA1D GNA12 LAMP2 RYBP SDCBP FOXO3 TOP2B CYTIP BCDIN3D TMEM127 MARCHF6 ANAPC13 DOP1A LRBA ZFC3H1 RSBN1 SH2D1A JADE1 B3GNT7 SULT1A1 RND1 ZNF471 EZR CCDC170 TNPO3 GPRC5A TOMM34 GNA13 PSMD7 MTFMT TXN2 ADAR GOLGA4 LRRC1 FKBP5 SMNDC1 KLHL2 EIF3J BCLAF1 GIPC2 PAQR8 GNL3 IGSF9 MMAB HNF4A PAN3 SYT14 KLHL20 RASA3 CNTRL VLDLR PPP4R3B EXOC8 WDR26 DNAJB14 NSMCE2 RNF103 THUMPD1 PSMB6 LPAR4 ITGB1 MEIS2 CLDN11 DDX23 GARS1 STAG1 IPCEF1 RNF20 HERC1 PCNP CERKL ERCC6 WDR89 CALD1 DNASE2 ZFAND2A TMEM94 CCDC117 LRIG1 PTGES3 TANK TXNDC11 TACC3 CCDC28A COL19A1 TBC1D23 SRD5A3 MAP4 YY1 TBPL1 ITPR2 ZMYND8 SERINC1 COPS3 ZNF280B DDX50 RNF152 AAK1 TIA1 PPP4R3A RUFY2 KLHL24 LMO3 WDFY1 BRAP UBXN4 PABIR1 ADAM8 GOLGB1 DPH3 STAM LCMT2 MARCHF7 FBXL18 EHMT1 MIXL1 MRNIP TYMP NR3C1 ANKRD1 CAMK4 SPAG4 THRB SHOX VAMP4 CSGALNACT2 SEC24A ZNF207 ODR4 AOC1 USP36 PER1 HSPE1 ARID5B IGHMBP2 SDF2 DNAJC17 YAF2 NMT1 BMP3 SLC38A1 FGF23 VPS37A CACYBP NPIPB5 CACNA1A PRRT3 PRR14L TLE4 CCR7 ZNF333 FGFR1OP2 CLEC2B USP48 GPR171 PIP4K2A HACD3 RAB8B RIPPLY3 C11orf24 NIPBL WNK1 SCAF8 JAZF1 MDM4 RFC1 IMPACT PTCD3 CREM NUMB PIGR ZBTB38 PRPF18 OSBPL9 FYN ATP5F1C SLC67A1 IL4R MRPS25 PRDM2 CDH18 TTC28 ZNF638 ZNF267 ZBTB35 USP24 ICAM2 MYOG RNF122 SMC6 TTC8 DCXR THYN1 BDH1 HSPA14 OLFML2A GABPB1 PLPBP GPHRA MED4 TCTN2 ZBTB1 TMEM109 PCNX1 RAPGEF6 NR1I3 FAM162A PTPRC SC5D BUD23 SMYD2 KIDINS220 PLIN2 TEKT2 PUM1 TAX1BP1 ARMCX3 KDM7A AP3M1 LRCH1 TPH1 COMMD3 SLC5A3 EBAG9 P2RY10 POMT1 TNRC18 SHH CHRNA7 PRELID3A CD38 ACVR2A MORC3 NUDT4 SMARCA5 TSG101 GADD45A FHAD1 GTF2H5 IWS1 PARP14 EI24 SELENOP RGPD2 AHCTF1 CHD6 ZRANB2 PAIP2 RNF19B LAYN C1orf52 NFE2L2 LUC7L3 WWP2 ITGB4 MRPS18C HDHD3 NDUFS8 OSBPL8 ENOX2 METRNL ASXL2 KIF5A CENPC PSME4 KDM6A UCK2 KRT18 H2AZ2 EPC1 DNAJB2 GPX2 IL10RA GBP4 BRAF TRAF4 NCOA1 BIRC2 SELENOK GALNT1 MEMO1 INSIG1 GOPC SLTM GTF2A2 PRRC2C RGPD1 AASDHPPT CD83 PCMTD1 LRRFIP1 DLD UGP2 RABL6 CRPPA AZI2 SENP5 CRBN ZC3HAV1 RHBDD2 ZNF382 PCDHGA6 BCL6 TRAF1 CTNNB1 CRTC2 IRGQ EBLN2 EIF2S3 PRPF40A KCNH6 USP38 GRAMD1B HS2ST1 SECISBP2L GPHRB TADA3 PDAP1 HERPUD2 MYO10 APBB2 ZNF441 RANBP2 PPIL4 HCFC1 APBA3 STXBP5 CD55 SPINK1 SBDS PDCL ATP1A4 GLS WIPF1 TBC1D25 AP1G2 TSPYL4 EDEM1 NPC1 DAXX TTN CPNE8 ITPRIP ZNF347 BTN2A2 GSK3B KRABD2 CREBRF ZNF683 MIDEAS RASGEF1B CEP128 BECN1 OLFM4 CISD2 NASP HSPA4 STK17B MAPK1IP1L SATB1 CHMP2B SLC39A9 KIF3B RAD21 BCL11A FAM133B ITPKB TRUB2 FBXO17 IVNS1ABP ANKRD36B ZNF655 SESN1 PLGLB2 FBXO33 PHIP ALG13 KRR1 CCL16 TMEM165 DAP3 EREG TJP1 CHD3 BTBD10 PPIL6 TNFRSF9 WAC UHMK1 RNASEH2B RMC1 SIRT7 MAP3K1 PNISR KCNJ2 SGPP1 SIM2 FAM107A CWC15 NARS1 IKZF3 APOL6 PANK2 OPRK1 TOP1 GPBP1 JPT1 USP12 FRYL SMC3 ZBTB44 SSPN MYLK4 SAMD9 ADAT2 TM9SF4 CHCHD3 OTULINL SLITRK5 A2M BAIAP2L1 TMEM140 IQGAP2 ZBTB10 STC1 SEC62 ZHX2 RAB12 UBE2F TOPORS PLRG1 DDX19A CXCR6 BHLHE40 PPRC1 GLO1 ASCC1 PCSK6 IQGAP1 MITF RC3H2 BCL2A1 COX16 SPCS1 MMGT1 FSD2 UCHL5 ZBTB46 ADSS2 RSL1D1 ANKRD12 SYNE2 CSNK2A2 MPC1 TM9SF3 GABARAPL1 COL5A1 SIAH2 DCTN4 PPP1R2 MYO3B ABCA7 CADPS PHF8 NPAT TRAK2 RPF2 SLC31A2 AXL MON2 EML4 CERCAM RAD23B SOAT1 LRPPRC SUB1 HSPA9 MRPL3 PRMT2 PSMG2 MTMR6 SAMSN1 FAM124A EXD1 SIGLEC14 FABP6 OGA RWDD4 CSMD1 PEX5L MRPL57 PPP3CA AKAP10 ZNF26 CAPN15 KAT6B YME1L1 FOS TP53INP2 TNRC6A MYNN PSPC1 CCDC186 SPTBN1 DMWD HIVEP1 SLC7A1 ATP2B1 TMTC3 BBIP1 CSE1L LRRC8C DICER1 ARCN1 FKBP3 MED24 PRELID3B NUMBL SLBP SPOCD1 IL17A CCDC59 ANKRD44 MRPL22 NDUFV3 ELOC MEIS1 TCF3 LNPEP SLC25A48 CDC42EP3 C2orf68 ADAM17 EIF4G3 SUPT5H MTTP AFF1 ZFAND5 LRMDA DNMT3A NAB1 ZRSR2 ZNF660 WIPF3 APOB NUP43 DELE1 EFR3A BTLA IFNGR1 GABPA ZBTB8B APOD ECPAS TMPO RC3H1 EMD CS VAV3 ZNF557 STRN ZFHX3 SAFB SULT1A3 SQSTM1 SETD2 KSR1 SESN3 FNBP1 MTA2 SCN3A IL10 SCAMP1 DMTF1 DTX3 DNAJC1 STON1 CGGBP1 SLC7A5 PNKP TRA2A PCCB MYO5A STMP1 FRA10AC1 REG1A PIK3R1 PDLIM5 KIAA0513 TMEM39A TUT7 CUL2 ARSF PAK2 RABEPK PLPP1 EIF2S2 PPIF SRGAP2C TMEM167B NCOA3 IL1RAPL1 TGFBR2 SYF2 SMC4 KAT7 ADIPOQ ZDHHC20 SNRPD3 TPGS2 PACSIN2 MALT1 UBE2B RDH11 VPS26A PRPF38B EFTUD2 ALDH6A1 RBM42 HSPA13 MNS1 SLC2A14 PRRT2 KCNN3 ERBIN DNAAF10 NBN SEPTIN2 SP140 GPATCH2 IL2RA TOR1AIP1 MISP DMXL1 LRPAP1 AMD1 RNMT MRPS15 HSPA1A PABPC1 PYGL SON RNF169 KMT2C CYRIB ACER3 JUND NAA50 JOSD1 KIF20B RASGRP1 ANKRD36C PDCD4 GPRIN3 VPS54 CEP350 MICU2 ELF3 SVIP FYB1 TGS1 COX20 SLC4A7 TAF13 DCP1A ZNF397 HERC4 TMF1 STAMBP HYCC1 KIAA0930 FECH MPST KPNA5 INKA2 CDC50A PLXNB3 FGF22 NOP58 ASH1L CNN2 YTHDC2 KPNA4 MANF ATP13A3 RHOXF2B USP9X LCOR HS3ST1 XPO7 ZBTB21 CBLB APOC3 FILIP1 SCFD1 CDH12 ANKHD1-EIF4EBP3 TAF1D CASP8 MORC2 HBP1 RALGAPA1 FAR1 STX7 NFU1 SLC24A2 APOA1 CASD1 IFT80 TEAD3 NHEJ1 SRRM2 DHX33 NAMPT DNAJB9 ANKHD1 RBMX DNAH3 RBM12B SLC35E1 LUZP1 ARID2 TBC1D4 CASK P2RY8 NAA16 TSPYL2 EVI2B PHACTR1 STAU1 RBM18 SART3 DDX21 EIF4B NKX3-1 EPS15 PPP4R2 CEMIP2 FCHSD2 PAQR7 BIRC3 TUG1 THAP2 ARID1B RAB5A HMGA2 PAXBP1 POMK USP34 HOMER2 GOLGA8A MAP3K2 RAB30 SLC61A1 SIK3 CAMLG SLC5A12 GGNBP2 UPF3B NCK1 FBXW2 POLR2H RPL22L1 H3C6 PPP2R2D DUOX2 DUSP4 IRF2BPL MON1A TBL1XR1 KDM3A DTHD1 SESN2 IL21R SCYL3 RAB11A MLF1 RGS16 ARB2A BTD SAT1 ABCF3 SLC43A2 PTP4A1 RHOXF2 ARHGAP17 SP3 NKRF DENND5B PPP2R5E SUCO EPHA10 OFD1 GPM6B PLEKHB2 ISCA1 SPAG7 TMEM239 ZNF331 PHF20L1 SF3B1 PBX4 ZC3H15 IMMT CCR6 TASOR2 NANS SALL4 MRE11 MYO15A FBXW7 ZNF507 HMGCS1 LRRC4C NRIP1 FOXO1 SEPTIN7 POLR2A TCF12 TMEM263 PCDH9 DST ARF3 DGCR2 EVI2A CYP27C1 SH2D6 PTPN4 FAS TACC1 FOXN3 PPM1N KIF23 ATOSA RAB18 ICOS TRNAU1AP CHN1 MIA3 VWA8 WWOX ZNF335 NCALD RNF19A CCDC25 RIPOR3 SMCHD1 SLX4IP ALDOB NR1D2 SF3A1 PWP1 DDX20 TNS1 INPP4B BCL11B QSOX2 B3GALNT2 HECTD1 MPHOSPH8 SLK PELI1 SPICE1 BNIP3L EEIG2 RIC3 WWC1 TGIF1 DLX6 DSEL ETS1 DYNC1I2 MACC1 PKNOX2 CDC20B PPP1R3B HSP90B1 GLIPR1 PHACTR2 EIF5B NCAPD2 MSI2 LRRC51 HBA2 ZNF525 ZNF652 ZNF221 TARDBP AFTPH DYRK1A GPATCH4 MYO6 SMOC1 ING3 BTG3 STAG2 TNIK IQGAP3 PLGLB1 CYLD TP53RK TMCO1 SRSF11 ZNF264 CEP41 CHD2 PBDC1 BAZ1A FILIP1L MXI1 MYO1C PRKDC STT3B DNAI4 PIGS MRPS23 POPDC2 ZNF500 OTULIN APLF MAPK6 CYP3A4 CDC37L1 NEGR1 HELB PIK3IP1 BBX MARK3 NWD1 ASCC3 KIF5B APOA4 OCIAD1 CDHR4 MMS19 NRXN3 CUL3 EXOC4 DUSP16 COLEC12 PHF21A SMG1 PPM1A MALSU1 RSRC2 RESF1 ZNF605 IGDCC3 FMNL3 MAN2B1 KMT2E GPR107 USP15 CPNE3 RABGGTA GPATCH8 BTAF1 ABCC1 CHORDC1 GNL2 MAPK1 NR6A1 ICE1 NAP1L1 RALBP1 RINT1 PSMA3 ARID4A SOX11 ZNF69 EIF2B4 LSAMP ERAP2 TEDDM1 RFWD3 CNR2 LYPD4 LYSMD3 KLHL34 XPA CKAP2 AHNAK MAP3K4 NPAS3 CEP164 UBLCP1 SMAP2 LSM14A STIM2 MIER1 KANSL2 TENT4B WDR48 HIPK1 ZNF281 RABGAP1L TENM4 INSIG2 TMEM233 GNG2 GRIN2A CNOT6L PIGG GFOD1 CUL5 SACM1L RIPK1 ZNF320 PAX5 HABP4 RIF1 EIF2AK3 C12orf76 RNF149 GPM6A BLOC1S2 GRIN2B NSD3 PRP4K GALNT15 IRAG2 CEBPZ CDK6 PLOD1 RBBP8 STARD7 MBNL1 ZC3H12D TNNT1 H2BC8 CEP120 ZNF426 MTO1 DNASE1 BACH1 NOVA2 POLR3E BICDL1 NCOA2 NFATC3 FAM131A TXNDC12 PDE4D MTRFR DOCK10 COLGALT1 INCA1 PRAP1 LRRC37A2 RNF166 PPP1CB ATXN1 AGPS NKAPD1 TSN PTBP3 MXD1 PITX1 ZNF292 RIC8B ANPEP ITGA4 ARID4B SPATA13 PAF1 GOLGA8B ITPR1 AIMP2 ITSN2 PIF1 PSMC6 ARAP2 H2AC11 XRRA1 IDI1 USP16 LRRC37B HSP90AA1 TSEN15 LRTM1 TXLNG CXADR IKZF2 NCOR1 NAALADL2 TBCC KAT2B PGBD5 PRKACB CAST MFSD6 EMX2 IFI16 KLF12 ADD3 LANCL1 CDKN2D SUCLG2 H4C16 HECA ILRUN MPIG6B SLC25A41 RBM26 MKRN1 ZNG1A NUP153 C1D NTNG1 CCAR1 IRF9 JMY POFUT2 BID SENP6 EIF4A3
Column: uxad095_suppl_supplementary_table_s1.xlsx-Tregs-Unnamed_1
Caption: Trm cells, although none of these genes have clear effector, regulatory, nor cytotoxic, functions (**Supplementary Table S1**)  Click here for additional data file

Genes (675): HNRNPUL2 TGFBR1 EME1 KLF13 CENATAC UBE2N INPPL1 DUSP7 NAA38 SLC11A1 TNIP3 STX10 SRSF5 ZNF740 PKD2L2 FDFT1 HLA-DPB1 CYP27C1 C2orf92 MPI CD3D PDZD7 SCN7A PTPRF BMAL2 LRRC28 SH2D3C KDELR2 DMWD ZNF280B TMEM229B RFC4 TUSC2 SIRPB1 MAP4K1 NR2C2AP IKZF1 KCNJ14 SPN TMC6 CORO1A ATP2B1 STN1 LMNA TRIM21 ADD2 ZNF724 MORC2 PPP3R1 LRRC47 PNPLA5 THEMIS NDUFA3 PAN3 NOVA2 ACTR3C NFATC3 SPOUT1 UBASH3B SYT14 EHBP1 PAQR8 ARHGAP8 FAM78A DNMT3A PRR23C RBL2 MKLN1 ABHD15 AEBP2 AMY1B YJU2B LSM5 SPTBN4 IMPDH1 CERK TM9SF2 HSCB UNC13D MYOZ3 AKT1 BOLA2 TBC1D10C SMCO4 MTG1 RSAD2 HSPA6 TMEM132A DEGS2 PEDS1-UBE2V1 SERINC3 ZNF559 SASH3 SIT1 PIP4K2A SRM MYO1F GYG1 MRPL20 RGS19 ZNF468 TAP1 CLIC1 NEDD8 RNF152 OSTF1 WDR1 DUSP23 YWHAH RAB5IF ENTREP3 TMEM14C TRIM27 RAD9B CREG2 NFE2L1 PSMA4 RNF168 SV2B CTF1 TIAM2 CDC50A GPM6B CDC16 PLD3 DR1 LRRC4C ETHE1 CCDC30 SSBP1 SP100 SIRPG IL17A MFGE8 LCMT2 NDUFC2-KCTD14 TCP11L2 FAM3B CENPB TBC1D31 JMJD8 FAM161A DUSP22 RGS16 MXD3 TMTC3 RIC8B CMTM3 ZNF554 DCAF5 WASHC1 TBC1D2B SLA LSM10 ZMIZ1 LPXN PARP9 EI24 TTLL7 POTEI PFN1 H2BC8 CPNE3 XKR4 FUT2 KLHL24 IL16 STKLD1 TBC1D3L NCOR2 PARP10 TRIB2 DENND2D ACTG1 COL15A1 NFAT5 APH1B FCN1 GMPS PCBP1 RCSD1 TLCD1 FAM107A PANK1 GIGYF1 FMNL3 RC3H1 HLA-F SET PRKDC CAB39 MYC MSRB3 PSMB9 ANXA6 ITGB5 MLIP CAPN12 JAGN1 FOS SLC25A37 SLITRK5 PPP1R3B NEDD4L FKBP11 METRNL TMEM266 MIX23 TNFRSF18 NAPRT CHMP3 GATAD1 ELF4 VMA22 KRTCAP2 IER5L SLC39A1 FAM177A1 TRAF4 DENND4A SMIM10L1 ARL3 GRK6 CKLF-CMTM1 ADAM17 PPIAL4G ANKRD1 IRF2BPL ATP2A3 ZPR1 ZNF713 GIMAP6 GOLGA8J PPP1CA ITGA1 PRXL2B GFUS DHRS7 TUBB ALG3 HDAC3 OR9Q1 ARPC1B FAM76A MCPH1 GRAP2 PATE2 RGS17 INTS6 METTL23 SENP5 APOA4 FKBP1C CENPN ORAI2 CHKB TSTD1 NMRK1 SEC22C GINS4 CBX6 P2RX7 RNF125 PTPN6 KRCC1 GPR55 TRAF1 ATP5PB COL19A1 ZNF615 THAP3 EML3 TWF2 CKLF CEACAM1 CTH DPYSL5 CCDC152 ZNF540 ZBTB7A TEAD3 RAP1GDS1 ZNF511 METAP1 CCDC73 EFCAB11 MIDN GSDMD UQCR11 PTEN PARP4 LSM1 ELL GPM6A ACAD9 NINJ1 SATB1 MAFF PAXIP1 ANKRD30BL AP3D1 NPAT PAQR7 AGPAT3 SLC39A8 MYCBP SFXN2 FABP6 AKR1B1 RMDN3 COXFA4 HSPA4 ZNF714 MAZ YAF2 CNNM2 JUN ACVR2B DRC8 DNAJC13 KRT10 ATF3 SOCS2 SENP7 SKIC8 CLSTN2 IQGAP3 PTPN7 NEGR1 UNC45A ZNF440 MAN1A1 PLOD1 ETV3 TNFRSF1A ZNF665 EGR1 APEH TBCCD1 SIGMAR1 ACAD11 EDEM3 ATXN10 PCYOX1 TAPBP DRAM2 ITGAE KCND3 ADAM19 FASLG NANOGP8 TMEM179B APOC3 GRK2 CITED2 DERL1 TRIB3 EIF2B1 SLFN5 MALL BICDL1 ARHGAP26 INPP4A DPH2 CISH CD69 PLEKHF1 FTO BIRC3 ASB2 SPIRE2 PNP NAALADL2 SLC35B4 SLC35B2 GLB1L ZNF32 HNF4A CACNA1A POMT1 INPP5F SSX5 PPP6C RAP2B S100A6 VCF1 ROR1 NDUFA11 CORIN DAD1 RUFY2 ARHGAP30 MAT2A TRAFD1 UBR5 EPM2AIP1 HIPK2 ADRB1 ZNF302 UBE2D4 PRPF31 ADAMTS17 C11orf98 CSNK2B TMBIM4 ZC3H12D RICTOR HECTD3 CRACR2A LSM2 ARL11 FOSB ARHGAP35 PPM1N MPC1 CHI3L2 ACTN4 DDX19A MAPK12 RNF122 SLC68A1 SPEF2 PPP1R18 ABI3 GNA11 ACSL1 TMEM109 HEMK1 TMEM223 CYB5R2 SLAMF1 TAP2 ITGB7 GPSM3 SLC46A1 ZFP36L1 DUSP1 NFIB DDX52 GDE1 GIPC2 A2M EFNA5 PRR5 TMEM273 NUDCD3 CDK10 ZNF841 SNX9 ARHGEF26 NUGGC GBP1 FAF2 RNF181 ARID4B DISC1 KIT SLC25A30 DNAJB5 CSAD AKAP9 RAP1A MICB LRP8 PREP RPS6KA6 COL5A1 AMMECR1 TUBA1C CNOT7 MIDEAS NDUFB2 CD40LG NANOG CPSF6 ZNF652 AOPEP ZNF251 THRA SEC16A NR6A1 GNAQ SNX22 TRPM4 NHERF1 CSK RGS3 TNF SLC37A2 COX7B MAP4K4 RGS1 RDH11 STUB1 DEFB118 CRKL MIA3 TOB1 APOE APOA1 RAB12 SSPN MLXIP CPM TXNIP ZNF43 USHBP1 H2BC15 GMPPB TTC28 GATD3 ABHD16A CZIB SLC9A7 RPS6KA1 PIN1 GSDMB IL2RA TMEM245 GJD2 PIGM TFCP2 LOC102724023 PTPRCAP PAX5 NOG ANXA2R LMO3 UBE2E1 SUSD3 HNRNPD DEXI ACTB CD47 EVL XRN1 NT5DC3 ENTR1 ATP6V1F ZNF493 PDCD6 MEMO1 PRKD2 CD63 SPRYD4 RORC ARHGAP25 MIXL1 PEX11B ZNF677 TNPO1 ALG12 PSMB8 MAST3 TTC17 LETM2 ATP5F1C CD9 CTSH HEG1 CTLA4 SLC25A20 CISD3 ZBTB7B RNASEH2B BMPR1B GIMAP1 CASP6 DCP1A ADNP TBP HEPACAM GPR34 CLDN11 TNFSF13B H4C15 FAM89B GZMA C1orf74 CCR5 NCOA1 MBOAT2 FRRS1L RFC5 PTK2B NDUFB3 ELOF1 RHOXF2B LCP2 IL26 CCBE1 SLA2 NHSL2 UQCC2 KIAA1210 AEN PLEKHG2 LTB TPGS2 MRNIP ATM HAS2 DUSP6 DCTPP1 RAD52 TNFRSF4 DCUN1D3 MAD2L2 TBCC TRMT5 TRAF3IP3 NME3 PIM3 CMC2 DNM1L ATAD3C TBXAS1 ENPP6 CD101 LPAR4 PLEKHO2 ELP4 EEF1E1 ARSF YTHDF3 LCK PRELID1 IL4R TAF8 VAMP2 PTGIS TMIGD2 MOSPD3 GAB3 SYT5 DHFR2 TBR1 CEP41 DSEL SHH CNKSR2 DENND1C HS3ST1 PPCS PSD4 RHOF KDM4A MGAT1 NFIC ATP6V0E2 COPS7A HES2 NCF4 PDAP1 TIMM8B TFDP1 EIF4A2 SRF KCNAB2 DAXX ZNF277 MARVELD2 ZDHHC3 P2RY11 ZNF639 ACVR2A POTEE SGTB RASGEF1B MYD88 B3GNT7 DCD SNRPD1 SMYD2 TRIM37
Column: uxad095_suppl_supplementary_table_s1.xlsx-CD69high_Trm-Differential_gene_expression_comparing_lamina_propria_to_intraepithelial_CD4_Trm_sorted_on_p-adjusted_value
Caption: Trm cells, although none of these genes have clear effector, regulatory, nor cytotoxic, functions (**Supplementary Table S1**)  Click here for additional data file

Genes (655): MYO1F VMA22 NFAT5 TMEM14C SPN PDCD6 ITGB7 UBE2E1 SSX5 IL2RA ATP2B1 NAPRT FOSB FABP6 NFIB RPS6KA1 ZNF559 CTH PIP4K2A FAF2 FMNL3 PCYOX1 RGS1 YJU2B AMY1B PTEN ZNF32 SERINC3 MFGE8 FOS THRA GRAP2 TCP11L2 H2BC15 AEN ORAI2 IL26 MOSPD3 CTF1 ZNF511 CDK10 PPIAL4G TBCC YTHDF3 ADRB1 ZC3H12D EIF2B1 SLC68A1 YAF2 MYCBP NINJ1 TMC6 FTO RUFY2 WDR1 GNAQ A2M EHBP1 PIN1 ARHGAP26 ARID4B JMJD8 RNF152 UNC45A PCBP1 DENND4A HEG1 TWF2 SLC11A1 NANOG AKR1B1 DUSP22 APOC3 TAF8 GRK6 FASLG DSEL EIF4A2 ENPP6 TRMT5 SP100 NME3 GNA11 MAPK12 CD40LG UQCC2 TFDP1 PIM3 RMDN3 SOCS2 NEDD8 TMEM229B IKZF1 AP3D1 AEBP2 DHRS7 RC3H1 MAST3 DNM1L SSPN DNMT3A COL5A1 CPM APOE RPS6KA6 ARHGAP30 INPP4A LMNA HECTD3 ALG3 RAP1A MAP4K1 PEX11B USHBP1 RASGEF1B KDELR2 TMEM223 SRSF5 EME1 TBC1D3L PAX5 CCDC73 HDAC3 TBC1D10C RDH11 FAM177A1 SLC39A1 PANK1 KRT10 KLHL24 THEMIS TEAD3 CLIC1 ATP6V1F S100A6 TBXAS1 SPTBN4 CLSTN2 ACTR3C ANKRD30BL B3GNT7 TMEM109 LSM1 PSMB9 DEGS2 SYT14 PAXIP1 MYC STKLD1 SNX9 FCN1 TNPO1 POTEI TTLL7 TNFSF13B CD101 CHI3L2 PREP CAPN12 ADAM17 IL17A EEF1E1 SLC9A7 TUBB KRTCAP2 GPM6A NDUFA11 KDM4A ADNP MLXIP XRN1 HSCB POTEE NEDD4L SLAMF1 PRKDC NR2C2AP ZNF554 CRACR2A MSRB3 MXD3 PNPLA5 MCPH1 RCSD1 TRIM37 CTSH TUBA1C KCNAB2 CITED2 MIDEAS GZMA AKAP9 SCN7A EI24 POMT1 ARHGAP8 VAMP2 HNF4A ACAD11 METRNL ACSL1 ZBTB7B RNF168 DEFB118 XKR4 IER5L LCMT2 GIGYF1 COX7B SLA2 TMEM273 TRIB3 ZNF652 CD3D SENP5 ARPC1B CREG2 GMPPB LRRC28 COL15A1 RHOXF2B ZNF277 PATE2 NDUFB2 GSDMB TRAFD1 SH2D3C ACTG1 DPYSL5 ZNF280B SLC37A2 CORIN ARHGAP25 ACVR2A SFXN2 TRIM21 MAT2A BOLA2 EML3 UBE2N ACAD9 CTLA4 MORC2 SATB1 CORO1A ABHD15 KRCC1 DCTPP1 ZNF468 TPGS2 PAQR7 PRR5 TMIGD2 PDAP1 RICTOR TMTC3 TRAF1 ACTN4 ZNF43 CYP27C1 UBASH3B SRM IMPDH1 ACVR2B PARP10 DEXI NFIC GFUS CISH SRF SMIM10L1 C1orf74 FKBP11 ATP2A3 NDUFC2-KCTD14 LOC102724023 TXNIP TNFRSF18 ARL11 STN1 SMCO4 ATF3 EFCAB11 ATXN10 SET CD69 ZPR1 CERK CCDC30 LRP8 GLB1L DNAJC13 HS3ST1 RGS19 C2orf92 GINS4 ATP5PB ZNF677 ZNF493 TMEM132A MIA3 METTL23 TTC28 HES2 HNRNPD GIMAP6 SPRYD4 CCDC152 DMWD DUSP6 RAB5IF GJD2 TBR1 PARP9 PAN3 NFE2L1 MAFF RFC4 RAP2B EFNA5 EVL TMEM266 RIC8B ELOF1 DUSP23 NOG ZDHHC3 AGPAT3 MTG1 SNX22 THAP3 NPAT RNF181 PPP1CA PDZD7 TBCCD1 RGS16 ACTB FUT2 NMRK1 CAB39 PLEKHO2 SLC46A1 ITGB5 SEC22C ITGAE TFCP2 ZBTB7A RNF122 FAM78A ELP4 BMPR1B BICDL1 TIMM8B DAD1 RFC5 APH1B INTS6 TSTD1 ATP5F1C TM9SF2 JUN NUGGC MRNIP NPIPA6 SPOUT1 SEC16A FKBP1C DERL1 NR6A1 DAXX INPP5F ATP6V0E2 SPEF2 CNOT7 NAALADL2 DCD RGS3 CKLF-CMTM1 FAM107A JAGN1 HNRNPUL2 CYB5R2 SENP7 SLFN5 ITGA1 RAP1GDS1 GIPC2 CSK MBOAT2 LCK TIAM2 MIDN LRRC4C SHH CMTM3 IRF2BPL MGAT1 GPM6B DNAJB5 TMEM179B FAM89B BMAL2 TRAF3IP3 TBP ETV3 P2RY11 LCP2 MIX23 NEGR1 ZNF615 PPP3R1 GIMAP1 OSTF1 NT5DC3 FRRS1L TGFBR1 CEP41 PRELID1 PLEKHG2 ANKRD1 CRKL SV2B PSMB8 ABI3 TRIB2 ATAD3C TNFRSF1A ATM DR1 WASHC1 EPM2AIP1 CSAD NUDCD3 LRRC47 PPP6C RNF125 CBX6 DUSP7 H2BC8 LMO3 SLA PPM1N UBE2D4 SIRPB1 PNP ZNF665 MYD88 YWHAH RBL2 CNNM2 CZIB MAN1A1 ELF4 DRC8 HEMK1 ALG12 TUSC2 TNIP3 DENND1C TLCD1 ZNF714 MIXL1 HIPK2 PIGM DHFR2 RORC MKLN1 STX10 ARHGEF26 ARL3 GPR34 ARHGAP35 ZNF302 RAB12 CD63 INPPL1 ZNF251 ABHD16A PFN1 COXFA4 RAD9B SIT1 TTC17 SLC35B2 APOA4 CMC2 NHSL2 PPCS MLIP MALL CCR5 KCNJ14 CHMP3 GYG1 SKIC8 GDE1 ZNF713 ZFP36L1 DENND2D MAD2L2 PTPN7 PRR23C DCUN1D3 PSMA4 DRAM2 DUSP1 PTK2B LPAR4 CPNE3 GRK2 VCF1 ZNF724 KIT SUSD3 TBC1D31 OR9Q1 PSD4 NOVA2 PEDS1-UBE2V1 SLC25A30 ZNF740 KCND3 CPSF6 AKT1 HAS2 MYOZ3 CDC50A IL16 MAP4K4 EDEM3 PLEKHF1 LSM10 SYT5 HSPA4 ADD2 SPIRE2 KIAA1210 METAP1 TAPBP KLF13 ELL SLC39A8 LSM5 NFATC3 AMMECR1 CENATAC PKD2L2 SIRPG BIRC3 CD9 NCF4 MICB DISC1 IL4R PLD3 APEH SMYD2 TMBIM4 SLITRK5 UQCR11 PRKD2 PPP1R18 PTPRF ANXA2R PTPRCAP DCP1A DDX19A COL19A1 CASP6 PLOD1 CENPB CACNA1A PTGIS NAA38 SLC25A37 CDC16 FAM76A TOB1 MAZ ADAM19 RSAD2 CD47 SLC25A20 FAM3B COPS7A GATD3 ZNF841 DPH2 SASH3 ETHE1 CHKB NDUFB3 APOA1 TMEM245 GAB3 P2RX7 CCBE1 UNC13D ADAMTS17 CKLF ROR1 SLC35B4 TRAF4 GATAD1 SNRPD1 C11orf98 NCOA1 FDFT1 MPC1 TRPM4 RHOF EGR1 PPP1R3B ZNF540 PTPN6 CENPN UBR5 LPXN RAD52 AOPEP SIGMAR1 NANOGP8 IQGAP3 ZMIZ1 LETM2 NHERF1 ZNF440 ARSF CLDN11 SGTB PAQR8 GBP1 DCAF5 DDX52 ANXA6 TBC1D2B RGS17 H4C15 MEMO1 HEPACAM RNASEH2B TNFRSF4 MRPL20 MPI CNKSR2 HSPA6 GMPS STUB1 PARP4 CEACAM1 ENTR1 FAM161A GPR55 ZNF639
Column: uxad095_suppl_supplementary_table_s1.xlsx-CD69high_Trm-Unnamed_1
Caption: Trm cells, although none of these genes have clear effector, regulatory, nor cytotoxic, functions (**Supplementary Table S1**)  Click here for additional data file

Paper: PMC10719222 (part 1 of 2)
